Gene lists read by software from the paper's tables and supplementary files (Rummagene). Names were converted to human gene symbols, whatever the organism studied; row order is not kept.

Genes (11): FLNB, PPIA, MYL12B, LMNA, CTSB, ETFA, FUBP1, LMNB1, ISG15, MX1, VPS29
Column: v1.xml-Table_3-Gene_Symbol

Paper: PMC3226797
